Paper: PMC13661261 (part 2 of 2)
Source: Rummagene, which extracts columns of genes from supplementary tables. Genes are given as human symbols even where the study used another organism, and not in the table's order.

Column: 41586_2026_10491_MOESM5_ESM.xlsx-OrgH-Unnamed_2
Genes (153): ABHD3 AGPAT2 AGTRAP AJUBA AKAP14 ASF1B ATP1A2 ATP1B2 AURKA AURKB B9D1 BCKDHB BDH2 BIRC5 C21orf58 C6orf118 CA14 CALCOCO2 CCDC160 CCDC181 CCDC74A CCL2 CCN1 CCNA2 CCNB1 CCNB2 CCND1 CD58 CDC20 CDCA3 CDCA8 CDKN3 CENPM CENPN COL4A5 COL4A6 CRISPLD1 CTSD CTSH CYBA CYREN DECR1 DHRS4L2 DLGAP5 DLK1 DNALI1 DRC8 DSG2 DYNC2I2 EMC2 EMP3 EPHX1 EPHX2 F3 FAH FAM107A FKBP10 FSTL1 FUCA2 FZD6 GALNT18 GCHFR GLIS3 GNG12 GNS GRN GSTK1 GTSE1 H2AJ HEXB HIBADH HSBP1L1 HSD17B14 HYDIN IER3 IFITM2 IQGAP2 KRCC1 LAMB2 LIAT1 LITAF LRP10 LRRC23 LRRIQ1 LRTOMT LTBP1 MAD2L1 METRN MGST1 MKI67 MXD3 NBPF10 NEK11 NEK2 NHERF1 NIPSNAP2 NME5 NOTCH2NLA NPHP1 NT5DC1 NUDT7 NUF2 NUSAP1 OMG OTX2 PBK PCBD1 PIERCE1 PIR PLK1 PON2 PPIC PTGR1 RAB13 RAB34 RBP1 RHOC RIDA RRM2 S100A13 SERPINH1 SIL1 SLC20A2 SLC31A1 SLC4A4 SPA17 SPATA6 SPC25 SPEF2 STK33 STOX1 SUCLG2 TCTN1 TEX9 TGIF1 TIMP1 TMEM179B TNC TOM1L1 TOP2A TPD52L1 TPX2 TRIP6 TROAP TSPAN4 TTK TTYH1 TUBB6 UBE2C VAT1L ZBBX ZNF487 ZWINT

Column: 41586_2026_10491_MOESM5_ESM.xlsx-OrgH-Unnamed_3
Genes (67): ABHD2 ABLIM1 ACADVL ADD3 ANXA5 ANXA6 ATP2B3 B2M CCDC146 CD63 CDO1 CETN2 CHCHD10 CIB1 CLU CNN3 CTBS CTNNAL1 CTSL CYSTM1 DNPH1 DPP7 DRC2 DRC9 FGFBP3 FTL GADD45B GCLM GSTP1 HES1 HSPB1 IFT54 ITGA6 ITM2C KLHDC8B LRATD2 MDK MLF1 MORN2 MPC1 MRPS6 MYL12A NPC2 OSBPL1A OSCP1 PDLIM3 PDLIM7 PDZRN3 PHACTR2 PKM PLTP PRPS1 QPRT RPGR S100A10 SDC2 SERF2 SLC5A6 SMCO4 TM7SF2 TMEM231 TMEM98 USP51 ZFP36L1 ZFP36L2 ZFYVE16 ZNF503

Column: 41586_2026_10491_MOESM5_ESM.xlsx-OrgH-Unnamed_4
Genes (91): AKR7A2 ALDH9A1 ATP6V0E1 ATRAID BLVRB C1orf54 CALU CBR1 CD99 CENPF CFAP298 CHID1 CLIC1 COPRS CRYL1 CST3 DBI DPCD DYNC2LI1 ECI1 ECI2 EFHC1 EMX2 EZR FGFR1 GCC2 GCSH GLB1 GLI3 GLO1 GLUL GNG5 GNPDA1 HADHB HDDC2 HIGD2A HMGB2 HMGN3 HSPE1 IFI27L1 IFI27L2 IFT57 LGALS3BP LHFPL6 LMAN1 MSI2 MYO10 NAXE NES NEU1 NUCB1 OBSL1 P4HA1 PDIA3 PDIA6 PDLIM4 PDLIM5 PHYH PLIN3 POLR2L PRDX4 PRDX6 PRNP PSENEN PTTG1 PXMP2 RCN1 REST REXO2 RHOA RPL31 SAT1 SDF4 SFT2D1 SLC25A39 SLC25A5 SMIM30 SOX2 SOX9 SPAG16 SPTSSA SYPL1 TAPBP TMEM123 TMEM14C TMEM205 TMEM230 TMEM256 TRMT112 VAMP3 VIM

Column: 41586_2026_10491_MOESM5_ESM.xlsx-OrgH-Unnamed_5
Genes (40): ASPM BCL2L12 BTBD17 CENPA CFAP300 CKAP2L CRB2 EFHD1 FGFR3 FZD2 GYPC IL13RA2 KIF11 KIF15 KIF23 KIF2C KIF4A KIFC1 LACTB2 LIX1 MCM5 MELK NACA2 NDC80 NIPSNAP2 NR2E1 ORAI3 PCDH11X PIMREG PLPP3 PRDM16 RAB32 RAD51AP1 S1PR1 SEPTIN10 SERPING1 SFRP2 TACC3 TCIM ZDHHC12

Column: 41586_2026_10491_MOESM5_ESM.xlsx-OrgH-Unnamed_6
Genes (64): ACAA2 ADAM9 CDK1 CKS1B CMTM6 COL11A1 CRTAP CTDSP2 DENND2B DNAJC1 DNASE2 FGFR2 GADD45A GLIPR2 GPC4 GPC6 GSTM4 GSTO1 GYG1 H2AX HAT1 HMGA2 HMGN5 IFI44L IKBIP LRIG1 MCUB MFAP2 MND1 MOB3B MRPS28 MSN NFE2L2 NINJ1 NME4 P4HTM PAWR PCLAF PEX2 PGM1 PRC1 PRCP PRDX3 PSRC1 PTPMT1 REEP3 RIT1 SFRP1 SLC1A3 SLC2A1 SMC4 SNX5 SOX3 TAGLN2 TCF7L1 TMED1 TMEM107 TMEM134 TMEM141 TMX1 TRAPPC6A TSPAN6 TYMS UCP2

Column: 41586_2026_10491_MOESM5_ESM.xlsx-OrgH-Unnamed_7
Genes (73): AAMDC ACTN1 ADGRG1 ADGRV1 AIF1L ANTXR1 ARX AXL BARD1 CDK2 CENPK CLEC2D CMTM3 CNTLN COL6A1 CXCR4 DCTD DHRS3 DMRTA2 DUSP10 EFNB1 EMP2 ENOSF1 FAT1 FKBP9 GINS2 HELLS HES5 ITGB8 JADE1 JAM2 JAM3 LARP7 LDLRAD3 MAPKAPK3 MAT2B MFAP4 MPDZ MPST MSI1 MTAP NEDD1 NOTCH1 NPAS3 NUP37 PARD3B PCGF5 PDPN PLIN2 PRSS23 PRTG PTPN13 RFTN2 RFXANK RPA1 SALL1 SDK2 SEMA5A SEPTIN9 SHROOM3 SLC25A13 SLIT2 SOX21 SPRY1 STK3 TCF3 TEAD1 TEAD2 TGIF2 TMEM170A TP53I3 TPP1 YES1

Column: 41586_2026_10491_MOESM5_ESM.xlsx-OrgH-Unnamed_8
Genes (154): AK4 ALDH6A1 ALDH7A1 ANAPC16 ANP32B ANP32E APRT ARL6IP6 ARLN ATP5F1D ATP5MC2 ATP6V1G1 BBX BCAP31 BTF3 BTG3 C14orf119 C1orf122 CALR CCNG1 CD151 CDK4 CHCHD3 CHD4 CLNS1A CNBP CNIH4 COMMD10 COPZ1 COX14 CREB5 CUTA CUX1 CYB5R3 DARS1 DDIT3 DDIT4 DDR1 DHRS7 EIF3F EIF3G EIF3K ELAVL1 ENO1 ENY2 ERGIC3 FBLN1 FKBP2 GDI2 GLRX3 GMNN GPX1 HDGF HEBP1 HINT2 HIPK2 HMGN2 HNRNPF HNRNPM HSPA5 HSPD1 ID4 ILK ISOC2 KDELR1 LAMTOR4 LAPTM4B LMAN2 LRPAP1 LRRN1 MAGOH MANF MCM3 MEST MID1 MID1IP1 MPV17 MRPL23 NACA NASP NDUFA6 NDUFAF3 NDUFB5 NT5C NUDT5 OST4 OSTC P4HB PAICS PALLD PAM PAX6 PDIA4 PEA15 PGRMC2 PNKD POLR2G POLR2J PPIB PPP1CA PPT1 PSMB1 PSME1 PSME2 PTBP1 RACK1 RBBP7 RBIS RDX RNASEH2C RPL17 RPL27 RPLP2 RPN2 RPS28 RPSA SCP2 SDHC SEC11A SELENOM SH3BGRL SHMT2 SIVA1 SLC1A5 SMAD5 SMIM20 SNRPD3 SNRPE SNX3 SOD1 SPCS1 SPG21 SRSF9 SSR2 SSR4 STOML2 SYNE2 TCEAL9 TJP1 TKT TMED10 TMED4 TMEM47 TPI1 TUBB4B TXNDC12 UBA52 UBXN4 UFC1 USP16 VKORC1 YIF1A ZDHHC4 ZFHX4

Column: 41586_2026_10491_MOESM5_ESM.xlsx-OrgH-Unnamed_9
Genes (132): ABHD14A ALDH2 AP2M1 ARL4A ARL6IP5 ASAH1 ATP1A1 ATP2B1 ATP5F1A ATP5F1B ATP5F1C ATP5IF1 ATP5MC3 ATP5PB BARHL2 BOLA3 C12orf76 C1QBP CASP3 CBS CCDC34 CD59 CIRBP CMAS CNTNAP2 COA8 COMMD7 COX16 COX5A COX7A2 CYCS DCTN3 DDX5 DGCR6 DKK3 DNAJA1 DOK5 DRAP1 DUT DYNLT2B EBP EIF4EBP1 EIF5 EPS8L1 ERP29 FKBP1A FUCA1 G6PC3 GABARAP GET1 GGH GHITM GTF2A2 H1-0 H2AC6 HINT1 HMGA1 HMGB3 HMGCR HSD17B7 HSPA1A ILF2 INSIG1 ISCA2 ISCU ISYNA1 KLHDC9 LAGE3 LEF1 LHX2 LIMD2 LOXL1 LYPLA1 MAB21L2 MAP9 MICOS10 MPC2 MTX2 MVD MYL12B NDUFA12 NDUFA13 NDUFV2 NICOL1 NT5C3B NUDC PFN2 PPCS PPDPF PPP1R11 PPP1R1A PPP4C PRAF2 PRKRA PRMT1 PRXL2A PSMA7 PSMD14 RANBP1 RHBDD2 RNF175 RNF5 RSPH9 S100A6 SCCPDH SCOC SELENOW SEPHS2 SLC25A4 SMARCB1 SMDT1 SPCS2 SPINT2 SRP9 SSB STRAP TAF9 TCEAL3 TCEAL4 TCEAL8 TECR TMED9 TMEM160 TMSB15B TRAPPC1 TSTD1 TUBA1C TUSC3 UBC UBE2T VAT1 XBP1

Column: 41586_2026_10491_MOESM5_ESM.xlsx-OrgH-Unnamed_10
Genes (107): AASS AGO1 ARID5B ASCL1 BAZ1A BAZ2B BCAT1 C19orf53 CALD1 CCNL1 CDK6 CDKAL1 CECR2 CHD7 COL1A1 COL1A2 COL3A1 COL5A1 COL5A2 COL6A3 CORO1C CXXC5 DACH1 DCN DENND1B DIPK2A DLL1 EGFR EMP1 EOMES ERBB4 ERBIN EZH2 FAM162A FIBIN FN1 GINM1 HADHA HNRNPA1L2 HOXA3 IER2 IGDCC3 IGDCC4 IGF2 IGF2BP1 ISLR ITGB1 KCNQ2 KLHL41 KREMEN1 KRR1 LAPTM4A LUM MAGI1 MCL1 MCM7 MGP MMP2 MYO6 NBPF14 NEB NEUROD1 NEUROG2 NFKBIZ NNAT NONO NUP58 OGN OLIG1 OLIG2 PAX7 PCDH18 PDE1C PHLDA1 PPP1R17 PROX1 PRRX1 PRXL2C PTTG1IP RASGRP1 RCOR2 RGMB RHOBTB3 RND2 RPL22L1 SCAF11 SCN9A SGCA SINHCAF SIX1 SMOC1 SRSF3 SVIL TAC3 TBX3 TCF12 TFAP2C TFDP2 TMEM100 TP53 TRIM59 WASF2 ZBTB20 ZC3H12C ZCCHC24 ZEB1 ZIC2

Column: 41586_2026_10491_MOESM5_ESM.xlsx-OrgH-Unnamed_11
Genes (75): AFDN AMY2B ASS1 BEX3 BUD23 CDKN1C CENPU CENPX CHRNA3 CIBAR1 CNTN2 COPS9 CRABP1 EBF1 EBF2 EBF3 EDEM1 EIF3CL ELOB ELOC ERBIN ERG28 FABP3 FEZF1 FKBP1C GNB3 GREM2 HDGFL2 HES6 HIKESHI HPF1 IGFBPL1 JPT1 KLHDC8A KLHL35 KMT5A LHX5 MCRIP1 MFNG NBDY NDUFAF8 NEUROD4 NEUROG1 NHLH1 NHLH2 NHSL2 NKAIN4 NOP53 NSD3 PAXX PCLAF PMAIP1 RACK1 REM2 RGS16 RSPO3 RTL8A RTL8C SELENOF SELENOH SELENOK SELENOS SELENOT SEM1 SMIM26 SMIM30 SPINK5 TCEAL9 TCF7L2 TH TPPP3 TRH TRIR WFIKKN1 ZBTB16

Column: 41586_2026_10491_MOESM5_ESM.xlsx-OrgH-Unnamed_12
Genes (106): ACAT2 ACTG1 AP1S2 APOO ARL2 ATP5MG ATP5PO ATP6AP2 BEX3 BEX4 BSG C12orf75 CALM3 CHCHD2 CISD2 CKB COX4I1 COXFA4 CSTB DAD1 DCXR DDAH2 DHCR7 DYNLT1 ECH1 EIF1 ERG28 ETFB FABP5 FADS1 FDFT1 FDPS FTH1 GPX4 H3-3B HERPUD1 HNRNPA1 HSBP1 IDH1 IDI1 ITM2B KPNA2 LDHB LSM4 MAB21L1 MACROH2A2 MAGED2 MAP1LC3B MORF4L1 MORF4L2 MSMO1 MTHFD2 NBEAL1 NFU1 NPM1 OAZ1 OCIAD2 PGRMC1 PHGDH PHPT1 PLD3 PRDX1 PRDX2 PSAP PSAT1 RCN2 RPL10 RPL13A RPL15 RPL23A RPL29 RPL3 RPL37A RPL41 RPL6 RPL7 RPLP1 RPS19 RPS2 RPS27 RPS3 RPS3A RPS6 RPS8 SH3BGRL3 SLC25A6 SLC3A2 SQLE SRI SRP14 TBCB TCEAL7 TIMM17B TMA7 TMBIM6 TMEM147 TMEM97 TMSB4X TSC22D3 TSPAN3 TUBA1B TXN UBB UBE2E3 UQCRB ZNF738

Column: 41586_2026_10491_MOESM5_ESM.xlsx-OrgH-Unnamed_13
Genes (594): AASDHPPT ABHD6 ACAP2 ACTR3B ACVR1B ADNP AEBP2 AFDN AFF4 AFG3L2 AGAP1 AGAP3 AGO4 AKAP11 ANKRD10 ANKRD13C ANKRD28 ANKRD36 ANP32A AP1AR AP2B1 APBB1 APC APC2 APPL1 ARHGAP18 ARHGAP21 ARHGAP35 ARHGEF12 ARHGEF9 ARID1B ARID2 ARK2C ARL4C ARL8A ARRDC3 ARRDC4 ASH1L ATAD1 ATF7IP ATMIN ATOX1 ATP13A2 ATP2B4 ATP5ME ATP6V1A ATP9A AZIN1 B3GALT6 B4GAT1 BACE1 BBC3 BCAP29 BCLAF1 BDP1 BICD1 BID BIRC6 BLTP1 BNIP3 BOD1L1 BORCS7 BPTF BRAF BRI3BP C11orf96 C2CD5 C2orf15 C2orf69 C5orf24 CACNA2D1 CACNB3 CAMK1D CAMSAP2 CAND1 CAP2 CASK CCDC136 CCDC47 CCDC88A CCNG2 CCP110 CCSAP CD81 CDC42BPA CDC50A CDH6 CEBPZ CEP290 CERS6 CHD1 CHGA CHMP4B CHP1 CHST11 CKAP5 CLASP1 CLCN3 CLIP1 CLSTN1 CLTC CNIH3 CNOT2 CNR1 CPEB4 CPLX2 CRLF3 CSAD CSNK1A1 CSRNP2 CTNNB1 CTTNBP2NL CTXN1 CYFIP2 DCK DDX3Y DDX51 DGKD DIXDC1 DLG1 DNAJC10 DNM1 DNM1L DPYSL5 DRAXIN DSEL DST DUOX1 DUSP23 DUSP6 DYNC2I1 DYRK2 ECPAS EDEM3 EFNB2 EIF2S3 EIF3J EIF4B ELOVL6 EML1 ENDOG ENOPH1 ENOX1 EP300 EPB41L3 EPHA4 EPHA7 EPHB1 EPM2AIP1 EPN1 EPN2 ETV1 EVL EXOC1 EXOSC6 FAAP20 FAM110B FAM131A FAM13B FAM171B FAM89B FARP1 FARSB FBL FBXO11 FBXO25 FBXO44 FBXW7 FCHSD2 FEM1B FJX1 FMNL2 FNBP4 FNIP2 FOSL2 FOXO3 FOXP1 FRMD4A FRMD4B FRY FSD1L FUBP1 FUT9 FXR1 G2E3 GABBR1 GAN GAS7 GATAD1 GNB5 GNL3 GOLGA2 GOLGA3 GOLGB1 GOLM2 GPATCH8 GPR161 GPR162 GPR27 GPRASP3 GRAMD1A GSE1 GTF2I H2AC25 H3-5 HACD3 HCFC1R1 HECTD4 HEXIM1 HK1 HNRNPAB HPRT1 HSDL1 HSPA4 HSPH1 IER5 IGF1R ING2 INO80D INPP4A INPP5F INSR INTS6 IQCE IRF2BPL IRGQ ITSN1 JAKMIP2 JAZF1 JUND KALRN KAT6A KAT6B KAZN KBTBD11 KCTD7 KDM5A KDM6B KIAA1549 KIAA1586 KLHL23 KLHL24 KLHL8 KMT2A KMT2C KPNA5 LCORL LETM1 LIN7A LIN7B LMBR1L LMO4 LRRC20 LRRTM2 LSM8 LYRM7 LYSMD1 MAN1A2 MAP3K2 MAP7D1 MAPK8IP1 MARK1 MARK3 MCRIP1 MDM2 MDM4 MED13 MED13L MEF2A MEGF8 MEGF9 MFN1 MGAT5 MGLL MICOS13 MIDEAS MIF MORC3 MORN4 MPPED2 MRPL57 MSL1 MT-ND4L MT-ND5 MTMR9 MTPN MYC NAA30 NAA38 NAPG NBDY NBPF12 NCAN NCKAP1 NCOA1 NCOA7 NDUFA1 NDUFA3 NDUFAF2 NDUFAF8 NDUFB1 NETO2 NFIX NHSL1 NLGN1 NME1 NOL4L NOLC1 NOVA2 NPDC1 NPTXR NR4A2 NRIP1 NRP1 NRP2 NSA2 NSMF NT5C3A ODC1 OGT OSBPL6 OSBPL8 PACS1 PAFAH1B2 PAIP1 PALM PALMD PAN3 PANK3 PAXBP1 PCDH10 PCDH7 PCDH9 PCMTD1 PCNX2 PCSK7 PDE4D PDE4DIP PDIK1L PDP1 PDS5B PEG10 PER2 PET100 PHF20L1 PHF3 PHIP PIK3C2A PINK1 PIP4K2B PITPNC1 PJA2 PLCL2 PLEKHA1 PLK2 PLXNA2 PNMA2 PNMA8A POGZ POLR2J3 POP7 POU3F2 POU3F3 PPFIBP1 PPM1L PPP1CB PPP2R2D PPP2R3A PPP2R5B PPP2R5E PPP3R1 PRDM2 PREPL PRKAB2 PRKAG2 PRKCI PRPF38B PRRC2B PRRC2C PSD3 PSMA1 PTBP2 PTEN PTP4A2 PTPN11 PTPN4 PTPRA PTPRS PUS7L RAB30 RAB6B RABEP1 RABGAP1 RAD50 RAD54L2 RALA RAPGEF2 RASAL2 RASGEF1B RB1CC1 RBBP5 RBBP6 RBFOX3 RBM25 RBM28 RBM33 RBM5 RC3H2 RCAN1 RERE RETREG1 RETREG2 REV3L RHOB RIF1 RIMKLB RIPOR1 RLF RNF11 RNF145 RNMT ROBO1 RPAP2 RPL36A RPS6KL1 RSBN1L RSL1D1 RYBP SAMD8 SAR1A SARAF SBF2 SBK1 SCAI SCAMP1 SCARB2 SEC22B SEC31A SEC31B SECISBP2L SEL1L SEMA4D SEMA6D SENP5 SEPTIN11 SEPTIN6 SERINC5 SESN3 SESTD1 SETBP1 SETD5 SEZ6 SEZ6L SF3B1 SFXN3 SH2B2 SH3KBP1 SHOC2 SKIC3 SKIL SLC12A5 SLC1A2 SLC44A1 SLC4A7 SLC71A1 SLCO5A1 SLK SMAP1 SMARCA2 SMARCA5 SMARCAD1 SMARCC1 SMARCD1 SMARCD3 SMG1 SMIM8 SNN SOD2 SORBS1 SOX12 SPAST SPIN1 SPIRE1 SRGAP2B SRM SRPK2 SRSF10 SRSF6 SRSF8 ST6GAL2 ST8SIA2 STAT2 STRBP STX12 SUN2 SUPT5H SYNC SYT14 TACC2 TAF1D TAOK1 TBC1D24 TBC1D32 TBL1XR1 TBR1 TCAF1 TCERG1 THAP5 TIA1 TIMP2 TIPRL TM9SF3 TMEM132A TMEM167B TMEM33 TMF1 TMOD3 TNKS TNRC6A TNRC6C TOB1 TOMM20 TOMM70 TOR1AIP2 TP53BP1 TRA2A TRAPPC2 TRIM37 TRIO TSHZ3 TSPAN5 TSPYL1 TSPYL2 TTC17 TTC19 TTC28 TTPAL TUG1 TUT4 TXNDC16 TXNL4A UBE2H UBE2W UGCG ULK2 USP15 USP22 USP9Y VCAN VEZT VHL VPS26B VTA1 VTI1B WDR17 WDR43 WDR45B WDR82 WFDC2 WIPF3 WTAP YEATS2 YPEL1 YPEL3 YTHDC1 ZBTB38 ZBTB41 ZC3H4 ZC3H6 ZDHHC17 ZFP30 ZKSCAN1 ZMIZ1 ZMYND11 ZMYND8 ZNF121 ZNF148 ZNF25 ZNF281 ZNF302 ZNF33A ZNF33B ZNF445 ZNF451 ZNF519 ZNF562 ZNF608 ZNF611 ZNF711 ZNF714 ZNF793 ZNF91 ZPR1 ZSWIM6

Column: 41586_2026_10491_MOESM5_ESM.xlsx-OrgH-Unnamed_14
Genes (128): ADRM1 AK1 AKAP6 AP3B2 APBA2 ARHGAP33 ARMH4 ASPHD1 ATP6V1B2 B3GALNT1 B4GALNT1 BUD31 C14orf132 C1orf52 CADPS CASP2 CBLB CDH8 CEBPB CEP250 CHCHD6 CHN1 CPLX1 CRIM1 DCC DGUOK DHPS DISP3 DNAJB5 DNAJC12 DUSP12 EDIL3 EID2B EPHA3 FAM131B FAXC FTO GDPD1 GLRX GPR137C GRIA4 GSK3B GTF3A GUCY1B1 HIP1R HPCAL1 ISLR2 ITFG1 KANSL1 KCNJ6 KRT10 LCOR LONRF2 LRRN3 LZTS1 MAP1A MAPK10 MEIS3 MPP3 NALF1 NAP1L2 NAP1L5 NGRN NLN NUAK1 OBI1 PAK1 PAPOLG PAPSS1 PBX3 PCSK2 PFDN5 PIANP PIK3C2B PIK3R3 PLCB1 PLPPR1 PNMA1 POU2F2 PPM1K PRDM8 PRMT2 PRPSAP2 PTPRN RAB1A RAB2A RAB3B RAB3C RABL2B RAD52 RALGAPB RAMP2 RAP2B RELCH RIC3 RIMS1 RIPOR2 RPL7L1 RTN2 RUSC1 SCRT2 SERINC3 SGIP1 SLC17A6 SLC6A15 SLX4IP SMIM18 SPATS2 SPOCK1 ST18 STAU2 TIAM1 TMEM196 TRIM3 TRIM36 TSG101 UBA6 UBE2V2 UQCC6 VPS29 ZBTB37 ZBTB6 ZFP1 ZNF124 ZNF195 ZNF300 ZNF493 ZNF506

Column: 41586_2026_10491_MOESM5_ESM.xlsx-OrgH-Unnamed_15
Genes (47): ALDOA APLP2 ARHGAP5 ATP2A2 CANX CCND2 DTNA FOS GOLGA4 HSP90B1 IFI6 IGFBP5 JMJD1C KTN1 LCA5 LSAMP MT-ATP6 MT-CO1 MT-CO2 MT-CO3 MT-CYB MT-ND1 MT-ND2 MT-ND3 MT-ND4 NDUFB8 NDUFC1 NENF NFIA NOP53 NUCB2 PNN RAB3GAP2 ROMO1 RPL30 RPL36AL RPS17 RPS4Y1 SEPTIN7 SF3B6 SNRPN SNU13 SON SPAG9 SQSTM1 SSX2IP UQCR11

Column: 41586_2026_10491_MOESM5_ESM.xlsx-OrgH-Unnamed_16
Genes (21): ACVR2A ARL4D CBFA2T2 CELF1 CHGB GADD45G IER3IP1 INSM1 KIDINS220 MAP4K4 NFIB PFDN4 PGAP1 RND3 ROBO2 SSTR2 TMEM158 TNPO2 USP3 ZNF704 ZNF804A

Column: 41586_2026_10491_MOESM5_ESM.xlsx-OrgH-Unnamed_17
Genes (120): ACTL6B ACTR10 ACYP1 AKR1C1 AMN1 ANKRD46 AP1S1 AP3S1 ARF3 ARPC2 ARPC5 ASNS ATL1 ATP1A3 ATP1B1 ATP6V0B BAG4 BIN1 BLCAP BTBD10 C1QTNF4 CAMK1 CARS1 CCDC112 CCDC90B CDKL2 CELF3 CEP15 CLTB CNRIP1 COMTD1 CORO1A CYRIB DIRAS1 DLL3 DNER DPYSL4 DUSP4 DYNC1LI1 EIF1B ELMO1 ELOVL4 FAM177A1 FBXL2 FGF13 FHL1 FNDC4 FSD1 GDAP1L1 GFOD2 GLRB GOT1 GPC2 GRB2 HERC1 KCTD13 KIF3A LBH LDOC1 LRRC73 MAP1LC3A MAPK6 MEAF6 MMD MOAP1 NAP1L3 NAPB NDUFA5 NECAP1 NFASC NR2F6 NRN1 OLFM2 OPTN PARP2 PARP6 PGAP4 PIP4P2 PITHD1 PPP1R14C PRKCZ PRKX PRR7 RAB6A RAB9B RABGAP1L RAP1GDS1 RFK RUFY2 RUNDC3A SCAMP5 SCG2 SEC61A2 SERINC1 SMIM29 SNX10 SRD5A1 STARD3NL STX7 SV2A SYT5 TAOK3 TBPL1 TCEAL2 TCEAL5 TCP1 TM2D3 TMEM59L TMEM63B TRIM13 TSPAN7 UBE2E2 USP11 VAPA VMA22 WSB2 YARS1 ZFR2 ZNF428 ZNF821

Column: 41586_2026_10491_MOESM5_ESM.xlsx-OrgH-Unnamed_18
Genes (200): ACHE ADAMTS10 ADAMTS3 ADGRB2 ADRA2A AGAP2 AHNAK2 ANKRD13B ARHGAP44 ARHGDIG ASPHD2 ATP2B2 ATP8A2 B3GNT2 BEND6 BSN C11orf87 C22orf42 CACNA1B CACNA1E CACNB4 CALB2 CALN1 CAMSAP3 CARMIL2 CCBE1 CCKBR CCSER1 CDH13 CDH18 CDK5R2 CEP19 CES4A CHAC1 CHD5 CHST1 CLVS1 CNKSR2 CNTN3 CREG2 CSGALNACT1 DDX25 DIRAS2 DLGAP2 DLK2 DMTN DNAJC6 DOC2A DOP1B DTX1 DUSP8 EFNA3 ELK1 EPCAM F12 FAM169A FAM78B FAM81A FBLL1 FBXL16 FBXO41 FGF14 FGF19 FMNL1 FOXO6 GABRA2 GABRB1 GAREM1 GLRA2 GNAL GNRH1 GOLGA7B GPRIN3 GRIK3 GRIN1 GRM5 GRM7 GUCY1A1 HBQ1 HECA HECW1 HIVEP3 HMGCLL1 HPCAL4 HS6ST3 INAFM1 INKA1 INSYN2A ISL1 KCNIP1 KCNK12 KCNMA1 KIAA0408 KIAA0513 KIAA1549L KIFC3 KIRREL3 KLHL1 KMT5B LPCAT4 LRFN5 LYSMD2 MAL2 MAP3K9 MAP7D2 MAPK8IP2 MARCHF4 MATK MFSD6 MGAT4C MICU3 MTMR7 NEFL NEGR1 NGEF NPAS4 NPM2 NPR3 NPY1R NR4A3 NRGN NRIP3 NTS NXPH1 NYAP2 PAK6 PCDH8 PDE4A PDZD7 PID1 PLPPR3 PLPPR4 PLXND1 POU3F1 PPM1J PRRT1 PTH2 PTPN5 PTPRR RAB15 RALGPS1 RASGRP2 RELL2 RGS7 RGS7BP RHOV RNF152 RTN4RL2 RYR2 SAMD10 SAMD12 SELENOI SEMA7A SH3RF3 SIAH3 SLC16A7 SLC17A7 SLC1A1 SLC26A4 SLC44A5 SLC4A10 SLC8A2 SLC9B2 SLIT1 SMPD3 SPHKAP SPIRE2 SPTBN4 ST3GAL6 STPG1 STUM SUSD4 SYNGR3 SYT16 SYT6 TADA2A TAFA1 TAFA2 TBC1D30 TENM1 TMEFF2 TMEM121B TMEM145 TMEM151A TMEM151B TMEM229B TMOD1 TNR TRIM67 TSPAN2 TTC9 UBE2QL1 UNC13A VSTM2A VSTM2B VWC2 ZFP69B ZNF540 ZNF675 ZSCAN1

Column: 41586_2026_10491_MOESM5_ESM.xlsx-OrgH-Unnamed_19
Genes (73): ACOT7 ACTB APLP1 ARG2 ATAT1 ATP6V1G2 BASP1 BEX1 BEX5 CALM2 CDKN2D CELF4 CRMP1 CXADR DCX DPF1 DUSP26 ELAVL4 FAIM2 FAM241B FKBP1B GAP43 GNG3 GPM6A INA JPT1 L1CAM LY6H MAP1B MAP2 MAPT MARCKSL1 MLLT11 NAV2 NEFM NELL2 NEUROD2 NSG1 PCBP4 PCSK1N PGM2L1 PPP2R2B RAB33A RAB3A RAC3 RBFOX2 RGS17 RTN1 RUNX1T1 SCG3 SCG5 SNAP25 SNCA SOX11 SOX4 STMN1 STMN2 STMN4 SYT1 TAGLN3 TLCD3B TMEM35A TMSB10 TTC9B TUBA1A TUBB TUBB2A TUBB2B UCHL1 VAMP2 YWHAH ZBTB18 ZNF286A

Column: 41586_2026_10491_MOESM5_ESM.xlsx-OrgH-Unnamed_20
Genes (314): AAK1 ACSL4 ADCY1 ADD2 AFAP1 AFF3 AGTPBP1 AKAP7 AKT3 AMER2 ANK2 ANK3 ANKH ANKRD36C ANKRD44 ANKS1B ARHGEF7 ARID4A ARL10 ARPP21 ASXL3 AUTS2 B3GALT2 B3GAT1 B4GALT5 BACH2 BCL11B BCL7A BHLHE22 BMPR2 BORCS8 BRINP1 BTBD8 C1orf216 CACNG8 CADM2 CADM3 CALY CAMK2B CAMK2N1 CAMK4 CAMKK2 CAMKV CD24 CDC42EP3 CDH11 CDHR3 CDK5R1 CDKL5 CELF2 CELF5 CHD3 CHL1 CLASP2 CLCN4 CLMP CMIP CNIH2 CNTN1 CPEB3 CRYM CSRNP3 CSRP2 CTNNA2 CTNND2 CTTNBP2 CYRIA DAB1 DACH2 DACT1 DCLK1 DEAF1 DISP2 DLG2 DLGAP1 DNM3 DOCK4 DOK4 DOK6 DPP6 DPYSL2 DYNC1I1 EEF1A2 EIF4E3 EMX1 ENC1 EPB41L1 EPHA5 ERC1 ERC2 EXOC4 FAM107B FAM117B FAT3 FAT4 FEZF2 FLRT2 FOXG1 FRMD3 FRRS1L GABBR2 GABRB2 GABRB3 GABRG2 GFOD1 GNAI1 GNAO1 GNAQ GNAZ GNG2 GNPTAB GPR12 GPR22 GPR85 GPRIN1 GRIA1 GRIA2 GRIA3 GRK3 GRM3 GUCY1A2 HERC3 HIVEP2 HOMER1 HPCA HS3ST1 HYCC1 ICA1 IDS IGSF21 IGSF3 JAKMIP1 JPH3 JPH4 KBTBD6 KCNMB4 KHDRBS3 KIF21B KIF2A KIF3B KIF3C KIF5A KIFAP3 KIFC2 LCLAT1 LDB2 LIMCH1 LIN7C LINGO1 LMO3 LMO7 LPL LRCH1 LRP12 LRRC7 LRRTM4 LSM11 MACROD2 MAPK8 MAPRE2 MAPRE3 MARCHF6 MAST1 MATCAP1 MATCAP2 MCUR1 MEX3B MLLT3 MMP16 MN1 MSRA MTCL2 MTSS1 MTURN MYCBP2 MYCN MYO5A MYT1L NAV1 NAV3 NBEA NCS1 NDRG1 NEO1 NEUROD6 NEXMIF NMNAT2 NOL4 NPB NRCAM NRXN1 NRXN2 NSG2 NT5DC3 NTM NTRK3 NUDCD3 NYAP1 OPCML PAK5 PCDH17 PCLO PDE1A PDZD4 PEX5L PHACTR1 PHACTR3 PHYHIP PIK3R1 PKIA PLPPR2 PLXNA4 PPFIA2 PPP3CA PPP3CB PRKACB PRKAR2B PRKCB PRKCE PSD PTPN2 PTPRD PTPRO R3HDM1 R3HDM2 RAP2A RASL11B RASSF2 RBFOX1 REEP1 RNF182 RORB RPRM SCAPER SCD5 SCN2A SCN3A SCN3B SCYL2 SEMA3A SEMA3C SEPTIN3 SERPINI1 SEZ6L2 SH3BP5 SH3GL2 SH3GL3 SHANK2 SHISA2 SHTN1 SLA SLC1A6 SLC24A2 SLC4A3 SLC8A1 SLCO3A1 SLITRK4 SLITRK5 SMAP2 SNAP91 SNCB SNX32 SNX7 SOBP SORBS2 SORL1 SOX5 SPTAN1 SPTBN1 SRCIN1 SRGAP1 SRGAP2 SRRM3 SRRM4 ST3GAL1 STOML1 STX1A STXBP1 SULT4A1 SVBP SYBU SYN1 SYP SYT13 SYT4 TANC2 TBC1D14 THRA THSD7A THY1 TIAM2 TMEM108 TMEM130 TMEM150C TMEM178B TMOD2 TNIK TRMT9B TSPAN14 TTLL7 TUB TUBB4A TULP4 UNC79 VASH2 VSTM2L WASF1 WDR47 XKR4 XPR1 YWHAG ZEB2 ZNF514 ZNRF1

Column: 41586_2026_10491_MOESM5_ESM.xlsx-OrgH-Unnamed_21
Genes (35): AKR1C2 ARFGEF3 ARHGAP20 C2orf80 CALB1 DOCK9 ELMOD1 FGF12 FXYD7 GABRA5 GRIN2B INHBA KIAA0319 KLHL2 LHX9 LRRC61 MEF2C MPPED1 NKAIN2 NMU NRSN1 PLPPR5 PPP2R2C RALYL RASL10A RCAN2 RPRML RUNDC3B SATB2 SERP2 SNCG TAC1 VGF VSNL1 ZCCHC12

Column: 41586_2026_10491_MOESM7_ESM.xlsx-Corr_Anticorr_genes-Description_Genes_with_correlated_or_anti-correlated_expression_landscapes_between_human_mouse_and_human-derived_organoid
Genes (92): ACTN1 ADD2 ANKRD12 ANKS1B ARPC5 ATAT1 BEX2 BZW2 CDC42 CDK5R1 CDO1 CEP170 CHD7 CLASP2 CLU CNN3 CORO1C CRMP1 CTTNBP2 CXADR DACT1 DCX DPYSL3 EEF1D FKBP1A FNBP1L FSTL1 GAP43 GDI1 GNG5 GPM6A GRIA2 HMGN3 HTRA1 INA IQGAP2 JPH4 KIDINS220 KIF3A LRRC7 MAP1B MAP2 MAPT METRN MLC1 MYCBP2 NCAM1 NETO2 NREP NRXN1 NSG1 NUDT3 PAFAH1B3 PFN1 PHACTR2 PKM PRDM16 PRDX6 RAB3A RBFOX2 RCN1 RHOA RHOC RTN1 SCG3 SERINC1 SH3BP5 SNCA SOX11 SOX2 SOX4 SOX9 STMN2 SULT4A1 SYT1 SYT4 THRA TMBIM6 TMSB10 TNIK TSC22D1 TSPAN13 TSPAN3 TTC3 TTC9B UCHL1 VIM YWHAG ZC2HC1A ZFP36L1 ZFP36L2 ZNRF1

Column: 41586_2026_10491_MOESM7_ESM.xlsx-Corr_Anticorr_genes-Unnamed_1
Genes (133): ACOT9 AIM2 AKAP13 AKAP5 ANGPT1 APBB2 ATP2B4 BTBD17 CACNB2 CAV1 CBLN2 CIART CLGN CNR1 CNTN4 COXFA4L2 CPEB2 CRYAB CRYM DACH2 DDIT3 DOC2A DRP2 EIF1B ERBB4 ETV5 FABP5 FAM149A FBLN7 FBN2 FBXO32 FBXW7 FHIT FJX1 FRMPD4 FRZB FST G0S2 GADD45A GALNT14 GGCT GLT8D2 GNPTG GPC5 GRB14 HS6ST2 IDNK INHBA IQSEC2 IRS1 ITM2B IZUMO4 JUNB KANK1 KCNG1 KCNQ2 KLF2 KLHL32 LMO7 LRP10 LRPAP1 LRRC9 LRRTM3 LYPD6B MAP3K5 MCUR1 MGAT4C MPHOSPH10 MYO5B NAAA NECAB3 NEK11 NKAIN3 NPY NR2F6 NR4A3 NSUN7 NXPH1 NXPH4 ODF2L OMA1 OPCML PABPC1L PCYT1B PFN2 PKNOX2 PLCD1 PLEKHH2 PLEKHO2 PM20D2 PRICKLE1 PRKCB PRKG2 PRSS23 PRUNE2 PTPRT QPCT RAB29 RAMP3 RAPGEF4 RARG RASGRP1 RGS6 ROBO3 RPP25 SCHIP1 SEMA3E SEZ6L SKAP2 SLC22A23 SLC25A18 SLC2A13 SLC37A4 SLC6A1 SORCS1 SORCS3 SPOCK2 SRD5A1 ST3GAL6 STC1 SULF2 SYNDIG1 SYNPR TGFB1I1 THBS1 TMEM106C TMEM163 TMTC1 TRPM4 UST WFDC2 WIPF3 ZFP36

Column: 41586_2026_10491_MOESM7_ESM.xlsx-Corr_Anticorr_genes-Unnamed_2
Genes (66): ABCD2 ABLIM1 ADAMTS7 AK5 AURKA BUB1B CCNA2 CDC20 CDKN1C CDKN3 CENPA CEP55 CPNE8 CRYM DACH2 DKKL1 DLGAP5 EDA EPHX4 FBLN7 FGD3 FIBIN FZD4 GABRB1 GALNT10 GRM3 HSPA1A HYPK ITM2A KCNN2 KIF22 KIFC1 LAMB1 LGI1 MAFK MNS1 NEK2 NEUROG1 NFKBIZ NPY NXPH1 PBK PCDH17 PCP4 PLK1 PPFIA4 PPFIBP2 RBBP8 RDM1 SLC16A10 SLC35F2 SLC46A1 SLC9A9 SMTN SNAI2 SYTL4 TFAP2D THBS2 THRB TNFRSF12A TRAPPC5 TROAP TRPM3 TTC39B UQCR11 ZBTB16

Column: 41586_2026_10491_MOESM9_ESM.xlsx-MotifsComparison_Corr-Description_Motif_comparisons_between_human_and_mouse_for_genes_with_correlated_and_anti-correlated_expression_landscapes
Genes (232): ACAA2 ACTL6A ACTL6B ACTN1 ADD2 ADK AKAP9 ALDOC ANK2 ANKRD12 ANKS1B ANP32E ANXA2 APLP1 ARID4A ARPC5 ATAT1 B3GAT2 BASP1 BCAN BCL11A BHLHE22 BZW2 CCDC28B CCDC80 CDC42 CDK5R1 CDO1 CELF4 CEP170 CFL1 CHD3 CHD7 CKB CLASP2 CLIC1 CLU CNN3 CORO1A CORO1C CRMP1 CTTNBP2 CXADR DACT1 DBI DDAH1 DPF1 DPYSL3 DUT EEF1A2 EIF4A2 ELAVL2 ELAVL3 ELP4 ENO1 EOMES EPS8 EZH2 FAM171B FAM53B FLRT2 FNBP1L FRMD4A FSTL1 GABRB3 GAP43 GCSH GLI3 GPM6A GRB2 GRIA2 HAT1 HDAC2 HES5 HEY1 HMGN3 HSD17B12 HSPD1 HTRA1 ICA1L IDH2 IGFBP5 INA IQGAP2 ITGAV ITGB8 ITSN1 JPH4 KHDRBS3 KIDINS220 KIF3A LAPTM4B LDHA LDLR LGALS1 LMO4 LRP8 LRRC7 MAP1B MAP1LC3A MAP2 MAPRE2 MAPT MDK MED13L METRN MLC1 MLLT11 MLLT3 MSI1 MSI2 MYCBP2 NAPEPLD NCAM1 NDRG2 NEFL NELL2 NETO2 NEUROD2 NEUROD6 NFIX NME4 NOTCH2 NPAS3 NPDC1 NR2E1 NREP NRP1 NRXN1 NSG1 NUDCD2 NUDT3 OAT OLFM1 OST4 PAFAH1B3 PAICS PAX6 PFN1 PHACTR2 PHACTR3 PHGDH PJA2 PKM PMP22 PON2 PPP3CA PRDM16 PRDX6 PSAT1 PTPRD RALGPS1 RASL11B RBFOX2 RCN1 REST REXO2 RFC1 RGCC RGMA RHOA RHOC RNF182 RTN1 RUFY3 SBK1 SCAF11 SCG3 SCG5 SCRG1 SEMA5B SERINC1 SERP2 SERPINH1 SERPINI1 SFRP1 SH3BP5 SHROOM3 SNCA SNX3 SNX5 SOX11 SOX2 SOX21 SOX4 SOX9 SPTAN1 SPTBN1 SRGAP1 SSBP1 SSBP3 SSTR2 STMN2 STX7 SUCLG2 SULT4A1 SYNE2 SYT1 SYT4 TAGLN2 TAGLN3 TCF4 THRA TIAM2 TMBIM6 TMOD2 TMSB10 TNIK TSC22D1 TSC22D4 TSPAN13 TSPAN3 TTC28 TTC9B TTYH1 TUBB2A UCHL1 UNC5D VAMP2 VCAM1 VIM WASF2 WDR47 WWTR1 YWHAG ZBTB18 ZBTB20 ZC2HC1A ZEB2 ZFP36L1 ZFP36L2 ZNRF1

Column: 41586_2026_10491_MOESM9_ESM.xlsx-MotifsComparison_Corr-Unnamed_6
Genes (114): AKAP13 AKAP5 ANGPT1 APBB2 BTBD17 CACNB2 CAV1 CBLN2 CIART CLGN CNR1 CNTN4 COXFA4L2 CPEB2 CRYAB DDIT3 DOC2A EIF1B ERBB4 ETV5 FABP5 FAM149A FBLN7 FBN2 FBXW7 FHIT FJX1 FRZB FST G0S2 GADD45A GALNT14 GPC5 GRB14 IDNK INHBA IRS1 ITM2B JUNB KANK1 KCNG1 KCNQ2 KLF2 KLHL32 LMO7 LRP10 LRPAP1 LRRC9 LRRTM3 LYPD6B MAP3K5 MCUR1 MGAT4C MPHOSPH10 MYO5B NAAA NECAB3 NEK11 NKAIN3 NPY NR2F6 NR4A3 NSUN7 NXPH1 NXPH4 ODF2L OMA1 OPCML PFN2 PKNOX2 PLCD1 PLEKHH2 PLEKHO2 PM20D2 PRICKLE1 PRKCB PRKG2 PRSS23 PRUNE2 PTPRT QPCT RAB29 RAMP3 RAPGEF4 RARG RASGRP1 RGS6 ROBO3 RPP25 SCHIP1 SEZ6L SKAP2 SLC22A23 SLC25A18 SLC2A13 SLC6A1 SORCS1 SORCS3 SPOCK2 SRD5A1 ST3GAL6 STC1 SULF2 SYNDIG1 SYNPR TGFB1I1 THBS1 TMEM106C TMEM163 TMTC1 TRPM4 UST WFDC2 ZFP36

Column: 41586_2026_10491_MOESM10_ESM.xlsx-JUNB_CellOracle_regulators-source
Genes (70): ATF3 ATOH8 BHLHE41 E2F3 EBF1 EGR2 EOMES ESR2 ETS1 ETV1 ETV2 FOS FOXF2 FOXI2 FOXS1 HES1 HES5 HESX1 HEY1 HEYL IRF1 ITGB2 KLF12 KLF14 KLF15 KLF16 KLF4 KLF6 MAF MYC MYOD1 MZF1 NEUROD2 NEUROD4 NEUROG1 NEUROG2 NFIA NHLH2 NR2F2 PAX2 PAX5 PRDM1 PRDM16 PRDM5 PTF1A RFX4 RORA RXRG SCRT1 SOX9 SPDEF SREBF1 STAT3 TAL1 TCF7 TCF7L2 TEAD1 TFAP2A TFAP2B TFAP2D TFCP2 TFDP1 USF2 YBX1 ZBTB7C ZEB1 ZFP57 ZIC2 ZIC4 ZIC5
